Source: Rummagene, which extracts columns of genes from supplementary tables. Genes are given as human symbols even where the study used another organism, and not in the table's order.

Genes (7): EPB41L4B, GAPDH, EPB41L2, EPB41L4A, EPB41L5, EPB41L3, EPB41L1
Column: KCAM_20_2624964.nxml-Table_3-Gene

Genes (6): EPB41L4A, EPB41L3, EPB41L2, EPB41L1, EPB41L4B, EPB41L5
Column: KCAM_A_2624964_SM5824.docx-2-Unnamed_0

Paper: PMC12885433
